Paper: PMC3805485
Source: Rummagene, which extracts columns of genes from supplementary tables. Genes are given as human symbols even where the study used another organism, and not in the table's order.

Column: pmed.1001538.s007.doc-0-Gene_Symbol
Caption: transcript selected sets for TB versus LTBI and TB versus OD (Tables S1 and **S2**)  The 44 transcript signature for distinguishing TB from other diseases. (DOC)  Click here for additional data file
Genes (32): AAK1 ALDH1A1 ARG1 BTN3A1 CALML4 CD74 CERKL CREB5 CYB561 DESI1 DNAI7 DUSP3 EBF1 GBP6 GJA9 HLA-DPB1 HM13 IMPA2 LHFPL2 MAK MAP7 ORM1 PDK4 PGA5 PRDM1 RBM12B RNF19A SEPTIN4 SERPING1 TMCC1 UGP2 VPREB3

Column: pmed.1001538.s008.doc-0-Gene_Symbol
Caption: in distinguishing TB from both TB and LTBI. A 53 transcript signature was identified (**Table S3**)  The 53 transcript signature for detecting TB from non-TB (i.e., LTBI and OD). (DOC)  Click here for additional data file
Genes (41): ALDH1A1 ANKRD22 BLK BTN3A1 CALHM6 CALML4 CD74 COL9A2 CREB5 CREG1 CXCR5 CYB561 DEFA1 DEFA1B DEFA3 DESI1 DNAI7 DUSP3 EBF1 FCGR1A FZD2 GAS6 GBP5 GBP6 GNG7 HEY1 IFI27L2 IL15 LHFPL2 MAP7 OSBPL10 PGA5 POLB SEPTIN4 SIGLEC11 SPIB TMCC1 UGP2 UHMK1 VPREB3 VPS13B
